Source: Rummagene, which extracts columns of genes from supplementary tables. Genes are given as human symbols even where the study used another organism, and not in the table's order.

Genes (14): BLM, CDKN1C, ALK, CASR, CDH1, AXIN2, AIP, CDKN2A, BAP1, CDKN1B, APC, CDK4, BMPR1A, CDC73
Column: Table_1.docx-0-Gene
Caption: calling (28) of high to moderate-risk cancer genes using the Invitae multi-cancer panel ( **Table S1**)  Click here for additional data file

Genes (18): MSH2, HOXB13, GPC3, FLCN, GREM1, MEN1, MAX, KIT, MSH3, MSH6, CTNNA1, FH, DICER1, GATA2, DIS3L2, EGFR, EPCAM, MET
Column: Table_1.docx-0-Gene_1
Caption: calling (28) of high to moderate-risk cancer genes using the Invitae multi-cancer panel ( **Table S1**)  Click here for additional data file

Genes (19): RECQL4, PDGFRA, NF1, POT1, RB1, RAD51D, MUTYH, RAD51C, RET, PTEN, PTCH1, NTHL1, PMS2, RAD50, PRKAR1A, POLE, POLD1, NF2, PHOX2B
Column: Table_1.docx-0-Gene_2
Caption: calling (28) of high to moderate-risk cancer genes using the Invitae multi-cancer panel ( **Table S1**)  Click here for additional data file

Genes (13): TERT, SDHC, SDHAF2, TSC2, SUFU, SDHA, RUNX1, SMARCE1, STK11, TSC1, WRN, WT1, SDHB
Column: Table_1.docx-0-Gene_3
Caption: calling (28) of high to moderate-risk cancer genes using the Invitae multi-cancer panel ( **Table S1**)  Click here for additional data file

Genes (6): BARD1, CHEK2, BRIP1, BRCA2, ATM, TP53
Column: Table_4.docx-0-Gene
Caption: containing clinically relevant variants in the South African study cohort, as shown in Supplementary **Table S4**  Click here for additional data file

Paper: PMC9768488
